Source: Rummagene, which extracts columns of genes from supplementary tables. Genes are given as human symbols even where the study used another organism, and not in the table's order.

Genes (13): CFHR1, PLG, C3, DGKE, CFP, CFB, CFI, CFHR4, CFH, CFHR5, THBD, CFHR3, CD46
Column: v1.xml-Table_I-Gene

Genes (9): CFHR3, CFHR4, THBD, FH, CFHR1, DGKE, C3, CFI, CFHR5
Column: v1.xml-Table_I-Protein

Genes (7): CFB, CFH, CD46, CFI, CFHR5, PLG, C3
Column: v1.xml-Table_II-Gene

Genes (11): THBD, CFHR1, CFHR5, DGKE, CFI, PLG, CFH, CD46, C3, CFHR3, CFB
Column: v1.xml-Table_III-Gene

Genes (7): C3, PLG, CFH, DGKE, CFB, CD46, CFI
Column: v1.xml-Table_IV-Gene

Genes (12): THBD, PLG, CFH, CD46, CFHR5, CFHR3, CFHR1, CFI, C3, CFB, CFP, DGKE
Column: v1.xml-Table_VI-Gene

Paper: PMC6324840
